Gene lists read by software from the paper's tables and supplementary files (Rummagene). Names were converted to human gene symbols, whatever the organism studied; row order is not kept.

Genes (6): ATM BIRC3 NOTCH1 SF3B1 MYD88 TP53
Column: pharmaceutics-16-00055.nxml-Table_1-Mutation

Paper: PMC10818903
